Paper: PMC5955405
Gene lists read by software from the paper's tables and supplementary files (Rummagene). Names were converted to human gene symbols, whatever the organism studied; row order is not kept.

Column: oncotarget-09-23126.nxml--Unnamed_0; oncotarget-09-23126.nxml--Luminal_A_subtype_-_Categorized_Pearson_s_product-moment_correlation
Caption: expression, macrophage subsets, and scores, and many of these associations are statistically significant (Table **6**)  Macrophage infiltration and stromal cell/immune cell infiltration in breast tumors stratified by PAM50 callsIL-34CSF-1CSF-1RPTPRZ1SDC1
Genes (5): CSF1R, IL34, SDC1, CSF1, PTPRZ1
